Paper: PMC7692499 (part 4 of 14)
Gene lists read by software from the paper's tables and supplementary files (Rummagene). Names were converted to human gene symbols, whatever the organism studied; row order is not kept.

Column: 41598_2020_77777_MOESM1_ESM.xlsx-Supplementary_Table_3-Unnamed_215
Caption: The 20**1**  Supplementary tables
Genes (63): RBL1, SLC25A28, NUMA1, HDAC5, ATP6V1E1, CDC6, NLGN2, ATP6V0A1, XRCC2, SRXN1, L1CAM, RER1, ATRX, WDR37, GOT1, ABI1, ABCB9, PLAT, TUBGCP2, NOTCH2, CDCA2, KCNIP2, CYCS, MAPK8IP2, RIPK2, PTPN6, NCOA7, POSTN, EPB41, RICTOR, F2RL1, PCLAF, NDUFB8, FGF13, CAPZB, PES1, LCAT, DNAJC12, BCL10, PCNA, VASP, CCNE1, AURKA, ATP6V1H, NCSTN, GABBR1, AAAS, DTL, TYMS, HS3ST1, RIT1, SERTAD3, POLQ, ID4, CYBB, DST, UROS, UBE2I, RRM2, BCL2L2, DBT, KIF5C, RAD54L

Column: 41598_2020_77777_MOESM1_ESM.xlsx-Supplementary_Table_3-Unnamed_216
Caption: The 20**1**  Supplementary tables
Genes (33): DTL, RABEP1, FGF13, PLAT, IDI1, L1CAM, TP53, IGFBP2, KIF1B, RICTOR, XRCC2, ARHGDIG, ATP6V0A1, ID4, GNAI3, NDUFB8, POLR1D, RAD54L, GOT1, ATRX, PES1, TMEM97, SF3A3, SLC25A28, HKDC1, H2AX, SHC3, MRTO4, ELOA, CYCS, COL3A1, POSTN, B4GALT2

Column: 41598_2020_77777_MOESM1_ESM.xlsx-Supplementary_Table_3-Unnamed_217
Caption: The 20**1**  Supplementary tables
Genes (38): NCOA7, KCNIP2, DLG5, DOCK9, GUCY1A1, RAD54L, CCR1, DBT, PLAT, SERTAD3, ABI1, ID4, CAPZB, DST, FSTL1, ARHGDIG, PCLAF, E2F7, VASP, SLC25A28, AURKA, ABCD3, KIF3C, POSTN, GNAI3, ATP6V1E1, CYCS, GOT1, B4GALT2, CDCA2, HDAC1, PCNA, TGFB1, TSPO, SRXN1, KIF18A, CDKAL1, SMOC1

Column: 41598_2020_77777_MOESM1_ESM.xlsx-Supplementary_Table_3-Unnamed_218
Caption: The 20**1**  Supplementary tables
Genes (28): FSTL1, PES1, MOV10, RAD54L, DTL, PLAT, TP53, AAAS, B4GALT2, EPB41, KCNIP2, SF3A3, ID4, VASP, DOCK9, IGFBP2, MRTO4, PTPN6, POLR1D, NUMA1, PPP1R8, FGF13, SMC4, HR, FOXM1, CDCA2, SRXN1, GNAI3

Column: 41598_2020_77777_MOESM1_ESM.xlsx-Supplementary_Table_3-Unnamed_219
Caption: The 20**1**  Supplementary tables
Genes (28): CAPZB, SPRY4, SHC3, TLE3, PPP1R8, SLC25A28, BCL2L2, NEGR1, AAAS, ABI1, MTF2, DLG5, ATP6V1E1, SERTAD3, DTL, GNAI3, IGFBP2, DBT, MRTO4, L1CAM, WDR37, GABBR1, HDAC1, TP53, ATP6V1H, NLGN2, GOT1, AKT2

Column: 41598_2020_77777_MOESM1_ESM.xlsx-Supplementary_Table_3-Unnamed_220
Caption: The 20**1**  Supplementary tables
Genes (33): ID4, DOCK9, BMP2, NLGN2, PSMB2, SMOC1, NOTCH2, IGFBP2, GNAI3, WDR37, CDCA2, E2F7, TSPO, H2AX, VASP, SLC25A28, KIF3C, DBT, GOT1, POLR1D, NCSTN, NDUFB8, TP53, XRCC2, NCOA7, HK2, TMEM97, PLAT, KCNIP2, BCL10, B4GALT2, MDK, TYMS

Column: 41598_2020_77777_MOESM1_ESM.xlsx-Supplementary_Table_3-Unnamed_221
Caption: The 20**1**  Supplementary tables
Genes (38): SF3A3, IGFBP2, TGFB1, GNAI3, TUBGCP2, CDKAL1, CLP1, NUMA1, DTL, HR, GOT1, SRXN1, HKDC1, SERTAD3, DBT, CDC6, MDH1, GABBR1, NEGR1, GCNT2, WASF2, DOCK9, L1CAM, SPRY4, PTPN6, CHI3L1, F2RL1, HS3ST1, GPR132, MAPK8IP2, CAPZB, ELOA, RICTOR, CYBB, ABCD3, NLGN2, BUB3, MOV10

Column: 41598_2020_77777_MOESM1_ESM.xlsx-Supplementary_Table_3-Unnamed_222
Caption: The 20**1**  Supplementary tables
Genes (48): RICTOR, NEGR1, KIF5C, ATRX, CLP1, E2F7, CDCA2, ETHE1, HMMR, DLG4, COL3A1, HS3ST1, KCNIP2, NLGN2, EVI5, PSMB2, CAPZB, RIPK2, POSTN, GABBR1, SRXN1, TUBGCP2, CYBB, AAAS, FGF13, BUB3, IGFBP2, PLAT, WDR37, NCOA7, HDAC5, NCSTN, CYCS, HR, NDUFB8, SF3A3, GNAI3, F2RL1, ITPK1, BCL2L2, EPB41, CHI3L1, PTPN6, SERTAD3, BCL10, ATP6V1E1, IDI1, RAD54L

Column: 41598_2020_77777_MOESM1_ESM.xlsx-Supplementary_Table_3-Unnamed_223
Caption: The 20**1**  Supplementary tables
Genes (28): LCAT, NCOA7, RICTOR, CDCA2, SERTAD3, BUB3, SMOC1, ID4, CYCS, L1CAM, ATP6V1E1, KCNIP2, ELOA, SF3A3, NUMA1, DBT, CCNB2, HKDC1, BCL2L2, TYMS, FGF13, CHI3L1, NEGR1, E2F7, B4GALT2, HK2, PSMB2, SPRY4

Column: 41598_2020_77777_MOESM1_ESM.xlsx-Supplementary_Table_3-Unnamed_224
Caption: The 20**1**  Supplementary tables
Genes (48): EPB41, E2F7, CCR1, POLQ, HK2, UBE2I, NEGR1, AAAS, PCLAF, DOCK9, ITPK1, PES1, GNAI3, GABBR1, CDCA2, CYCS, SF3A3, WDR37, AURKB, XRCC2, TLX1, VASP, PSENEN, COL3A1, POSTN, TUBGCP2, RIPK2, ELOA, NCOA7, DTNB, LCAT, IDI1, EVI5, BCL10, NOTCH2, ATRX, CLP1, HR, FGF13, RBL1, ABCB9, SERTAD3, SMOC1, DBT, PPP1R8, NUMA1, TMEM97, HKDC1

Column: 41598_2020_77777_MOESM1_ESM.xlsx-Supplementary_Table_3-Unnamed_225
Caption: The 20**1**  Supplementary tables
Genes (33): TLE3, KIF5C, NUMA1, DBT, PLK1, RBL1, PTPN6, ID4, DLG4, ETHE1, GABBR1, TMEM97, MOV10, POLQ, ELOA, STAM, SMOC1, PES1, BCL10, PCLAF, GOT1, BUB3, F2RL1, ARHGDIG, HS3ST1, PCNA, PLAT, SGMS1, CHEK1, KCNIP2, YWHAB, UBE2I, CAPZB

Column: 41598_2020_77777_MOESM1_ESM.xlsx-Supplementary_Table_3-Unnamed_226
Caption: The 20**1**  Supplementary tables
Genes (28): RBL1, RAD54L, IGFBP2, DLG5, RER1, VASP, BUB3, PPP1R8, NCOA7, NUMA1, GOT1, TYMS, HK2, POLQ, CDKAL1, PCLAF, SERTAD3, ABCD3, SMC4, SF3A3, DST, KIF3C, FSTL1, EPB41, HS3ST1, AAAS, ELOA, MRTO4

Column: 41598_2020_77777_MOESM1_ESM.xlsx-Supplementary_Table_3-Unnamed_227
Caption: The 20**1**  Supplementary tables
Genes (38): ATRX, ABCB9, RICTOR, UBE2I, GCNT2, CYBB, ARHGDIG, PSENEN, HS3ST1, CCR1, NLGN2, BUB3, ITPK1, SLC25A28, XRCC2, GABBR1, L1CAM, HR, SF3A3, TUBGCP2, SERTAD3, DLG4, ABCD3, NDUFB8, EVI5, MOV10, ABI1, NFYC, DLG5, HEY1, SRXN1, ETHE1, RIPK2, DNAJC12, ATP6V1E1, KCNIP2, DTNB, DOCK9

Column: 41598_2020_77777_MOESM1_ESM.xlsx-Supplementary_Table_3-Unnamed_228
Caption: The 20**1**  Supplementary tables
Genes (53): AKT2, L1CAM, HK2, PCNA, POLQ, EPB41, RAD54L, AAAS, BCL10, RER1, SRXN1, DTL, NFYC, DOCK9, GABBR1, RICTOR, TLX1, PCLAF, VASP, NUMA1, YWHAB, SMOC1, NDUFB8, STAM, DST, ATP6V1H, POLR1D, HDAC1, ABCD3, ID4, FSTL1, HKDC1, ATRX, OAT, BMP2, SLC25A28, ATP6V0A1, CDCA2, B4GALT2, TLE3, SHC3, PSMB2, AURKA, MRTO4, CYBB, CLP1, KCNIP2, BCL2L2, GOT1, PLK1, CCR1, CDKAL1, PLAT

Column: 41598_2020_77777_MOESM1_ESM.xlsx-Supplementary_Table_3-Unnamed_229
Caption: The 20**1**  Supplementary tables
Genes (33): ETHE1, PLAT, DST, RAD54L, BUB3, GOT1, PCNA, NLGN2, SHC3, PCLAF, SNAP91, GNAI3, TP53, PTTG1, TMEM97, CCR1, DLG4, TUBB, PES1, KCNIP2, AKT2, ITPK1, TGFB1, TYMS, TYRO3, SPRY4, ABCD3, TOP2A, ATP6V1E1, HEY1, HDAC1, CYCS, CAPZB

Column: 41598_2020_77777_MOESM1_ESM.xlsx-Supplementary_Table_3-Unnamed_230
Caption: The 20**1**  Supplementary tables
Genes (38): POLQ, SMC4, ABI1, TGFB1, IGFBP2, CDKAL1, AURKA, GABBR1, CHI3L1, DLG4, NOTCH2, PCNA, DLG5, TP53, CDC6, ATP6V1E1, PTPN6, ID4, NLGN2, E2F7, AAAS, HK2, POLR1D, DTL, AKR1A1, VASP, SRXN1, PSMB2, SLC25A28, EPB41, CHEK1, L1CAM, RAD54L, PLK1, B4GALT2, HOPX, NCOA7, TYRO3

Column: 41598_2020_77777_MOESM1_ESM.xlsx-Supplementary_Table_3-Unnamed_231
Caption: The 20**1**  Supplementary tables
Genes (38): DBT, CYCS, IGFBP2, VASP, RICTOR, SF3A3, FGF13, TSPO, PCLAF, PES1, SLC25A28, CYBB, TYRO3, DOCK9, CENPA, ELOA, DLG4, EPB41, BUB3, TLE3, PSMB2, IDI1, DST, FSTL1, PTTG1, B4GALT2, PPP1R8, SMOC1, UBE2I, HK2, GOT1, TP53, NCSTN, ATP6V1E1, WDR37, L1CAM, PTPN6, SCP2

Column: 41598_2020_77777_MOESM1_ESM.xlsx-Supplementary_Table_3-Unnamed_232
Caption: The 20**1**  Supplementary tables
Genes (38): IGFBP2, HEY1, B4GALT2, TYMS, GUCY1A1, ABI1, ID4, F2RL1, PCLAF, RER1, VASP, TP53, HK2, RRM2, ABCD3, ATP6V1E1, EVI5, MRTO4, RAD54L, POLQ, SPRY4, ITPK1, BMP2, ELOA, GABBR1, ARHGDIG, GOT1, ATP6V1H, SF3A3, BCL2L2, CHI3L1, PPP1R8, UBE2I, SERTAD3, PTPN6, L1CAM, DBT, GCNT2

Column: 41598_2020_77777_MOESM1_ESM.xlsx-Supplementary_Table_3-Unnamed_233
Caption: The 20**1**  Supplementary tables
Genes (33): LCAT, WDR37, TLE3, RBL1, NUMA1, BCL10, DBT, SRXN1, TMEM97, MRTO4, RAD54L, TYRO3, RIT1, CCNB2, CDCA2, PPP1R8, ABI1, CDKAL1, EPB41, ITPK1, CYCS, VASP, DNAJC12, KCNIP2, STAM, GABBR1, ABCD3, CYBB, HS3ST1, NEGR1, DLG4, B4GALT2, FGF13

Column: 41598_2020_77777_MOESM1_ESM.xlsx-Supplementary_Table_3-Unnamed_234
Caption: The 20**1**  Supplementary tables
Genes (53): PLAT, ARHGDIG, ITPK1, TUBB, SF3A3, YWHAB, RER1, RABEP1, TYMS, FSTL1, GABBR1, TP53, SRXN1, F2RL1, BCL2L2, GOT1, HK2, SCP2, ATP6V1E1, RRM2, PES1, HDAC1, CAPZB, ELOA, HR, EPB41, SHC3, CLP1, LCAT, BUB3, CYBB, MOV10, KIF5C, ABCB9, HDAC5, PCNA, ABI1, ID4, H2AX, STEAP3, CDKAL1, BCL10, TSPO, CCR1, DLG5, NOTCH2, VASP, NDUFB8, NLGN2, TGFB1, L1CAM, SLC25A28, HEY1

Column: 41598_2020_77777_MOESM1_ESM.xlsx-Supplementary_Table_3-Unnamed_235
Caption: The 20**1**  Supplementary tables
Genes (43): ATRX, DLG5, NCOA7, DST, DLG4, HDAC1, ABI1, ID4, ELOA, TP53, DOP1A, AAAS, GOT1, UROS, CLP1, SRXN1, STAM, COL3A1, HKDC1, MDK, SHC3, HS3ST1, ABCD3, TLX1, EPB41, ATP6V1H, CAPZB, NDUFB8, EVI5, GABBR1, KIF5C, FGF13, PEF1, MAPK9, SERTAD3, E2F7, NOTCH2, YWHAB, PCLAF, ITPK1, NUMA1, PES1, PLK1

Column: 41598_2020_77777_MOESM1_ESM.xlsx-Supplementary_Table_3-Unnamed_236
Caption: The 20**1**  Supplementary tables
Genes (28): NLGN2, GOT1, HR, RER1, MRTO4, SMC4, F2RL1, ABCD3, FGF13, TYMS, HDAC5, DLG5, HS3ST1, POLQ, DOCK9, ELOA, XRCC2, ABI1, LCAT, TGFB1, B4GALT2, SMOC1, SF3A3, BUB3, ATP6V0A1, AKR1A1, AAAS, DLG4

Column: 41598_2020_77777_MOESM1_ESM.xlsx-Supplementary_Table_3-Unnamed_237
Caption: The 20**1**  Supplementary tables
Genes (28): GOT1, MRTO4, GNAI3, SF3A3, SERTAD3, HKDC1, CDKAL1, SGMS1, PPP1R8, DLG5, HS3ST1, RAD54L, AAAS, VASP, HK2, BCL2L2, IGFBP2, TP53, ARHGDIG, NEGR1, TUBGCP2, PCNA, KCNIP2, PEF1, PES1, TMEM97, DOP1A, RICTOR

Column: 41598_2020_77777_MOESM1_ESM.xlsx-Supplementary_Table_3-Unnamed_238
Caption: The 20**1**  Supplementary tables
Genes (28): PCNA, PSMB2, PLK1, CCNB2, ATP6V1E1, NCOA7, DOCK9, RBL1, ARHGDIG, TYMS, PPP1R8, GABBR1, FSTL1, DLG4, DLG5, NOTCH2, DTL, MRTO4, GOT1, DST, DBT, ELOA, POLQ, ITPK1, ETHE1, CDCA2, HR, BUB3

Column: 41598_2020_77777_MOESM1_ESM.xlsx-Supplementary_Table_3-Unnamed_239
Caption: The 20**1**  Supplementary tables
Genes (33): ATP6V0A1, KIF5C, SMOC1, ITPK1, VASP, RICTOR, GOT1, RER1, PLK1, CDKAL1, KCNIP2, PPP1R8, AURKA, CAPZB, SRXN1, CCNB2, MRTO4, MDK, SLC25A28, NEK2, GNAI3, BCL10, ATP6V1E1, HEY1, ARHGDIG, SMC4, EPB41, CLP1, PTPN6, BCL2L2, RAD54L, GABBR1, HR

Column: 41598_2020_77777_MOESM1_ESM.xlsx-Supplementary_Table_3-Unnamed_240
Caption: The 20**1**  Supplementary tables
Genes (28): PLAT, PEF1, MAPK8IP2, PES1, B4GALT2, SCP2, SLC25A28, TGFB1, NUMA1, CDCA2, CYBB, IDI1, RAD54L, GABBR1, CCR1, GOT1, HDAC1, FSTL1, TMEM97, TP53, DBT, BCL2L2, IGFBP2, TLE3, ITPK1, POLQ, HKDC1, GUCY1A1

Column: 41598_2020_77777_MOESM1_ESM.xlsx-Supplementary_Table_3-Unnamed_241
Caption: The 20**1**  Supplementary tables
Genes (43): UROS, STAM, DOP1A, NCOA7, CCR1, CDCA2, ELOA, PES1, KIF3C, MDK, HK2, DST, ATP6V1H, ATP6V1E1, ATRX, NFYC, CYCS, TMEM97, KCNIP2, DLG4, GCNT2, CDKAL1, SNAP91, SF3A3, HKDC1, ETHE1, FSTL1, XRCC2, MRTO4, F2RL1, IDI1, SMOC1, CCNE1, CCNB2, RBL1, AKR1A1, CLP1, RICTOR, CAPZB, NUMA1, HEY1, ITPK1, CDC6

Column: 41598_2020_77777_MOESM1_ESM.xlsx-Supplementary_Table_3-Unnamed_242
Caption: The 20**1**  Supplementary tables
Genes (28): ATP6V1H, ABI1, MRTO4, DOP1A, ATRX, HDAC5, CDCA2, GNAI3, STAM, EPB41, KCNIP2, PTTG1, E2F7, PCLAF, ARHGDIG, NCOA7, NDUFB8, FSTL1, AAAS, DLG5, HYCC2, GOT1, PCNA, ITPK1, TGFB1, B4GALT2, BCL2L2, SLC25A28

Column: 41598_2020_77777_MOESM1_ESM.xlsx-Supplementary_Table_3-Unnamed_243
Caption: The 20**1**  Supplementary tables
Genes (43): BCL2L2, SPRY4, NFYC, HMMR, ARHGDIG, RIPK2, STEAP3, PPP1R8, SERTAD3, E2F7, TLE3, B4GALT2, UBE2I, ABI1, BUB3, HKDC1, ATP6V1E1, MAPK9, NDUFB8, CCNB2, HK2, POLQ, RICTOR, CDCA2, RER1, GOT1, GNAI3, STAM, MRTO4, MDK, ATRX, SF3A3, CCR1, SNAP91, IGFBP2, PES1, RAD54L, ABCD3, HDAC5, DST, BMP2, CYBB, SLC25A28

Column: 41598_2020_77777_MOESM1_ESM.xlsx-Supplementary_Table_3-Unnamed_244
Caption: The 20**1**  Supplementary tables
Genes (48): CCR1, ARHGDIG, UBE2I, NLGN2, TLE3, SERTAD3, SF3A3, ID4, ABI1, KCNIP2, ATRX, BCL2L2, IGFBP2, TAF12, ELOA, CDKAL1, RRM2, FGF13, NDUFB8, RER1, ATP6V1E1, SPRY4, GOT1, BCL10, CYBB, AAAS, TYMS, DLG4, MRTO4, LCAT, ABCD3, POLQ, FSTL1, B4GALT2, PES1, PCLAF, CLP1, NCOA7, ITPK1, HYCC2, STAM, DST, NEGR1, PSMB2, CDC6, SGMS1, RIT1, L1CAM

Column: 41598_2020_77777_MOESM1_ESM.xlsx-Supplementary_Table_3-Unnamed_245
Caption: The 20**1**  Supplementary tables
Genes (43): NUMA1, MRTO4, SHC3, HK2, CYBB, TLE3, PCNA, ID4, SPRY4, DTL, CCR1, STAM, DLG5, PCLAF, KCNIP2, GCNT2, XRCC2, ABI1, CDCA2, SCP2, WASF2, L1CAM, DTNB, POLR1D, PPP1R8, B4GALT2, BIRC5, SLC25A28, RICTOR, SF3A3, NDUFB8, AURKA, BMP2, HKDC1, MOV10, PSMB2, AAAS, HDAC5, TMEM97, ATRX, ATP6V1H, ETHE1, GOT1

Column: 41598_2020_77777_MOESM1_ESM.xlsx-Supplementary_Table_3-Unnamed_246
Caption: The 20**1**  Supplementary tables
Genes (33): PSENEN, RER1, SLC25A28, UROS, TP53, RICTOR, PTTG1, TMEM97, NCOA7, GABBR1, KIF5C, IGFBP2, ATP6V1E1, NEGR1, NUMA1, NDUFB8, PES1, SMC4, NOTCH2, GCNT2, SHC3, HR, ABI1, DTL, HDAC1, ATRX, XRCC2, SERTAD3, KIF3C, HEY1, RAD54L, MRTO4, ITPK1

Column: 41598_2020_77777_MOESM1_ESM.xlsx-Supplementary_Table_3-Unnamed_247
Caption: The 20**1**  Supplementary tables
Genes (33): NCOA7, B4GALT2, PPP1R8, GABBR1, DLG5, NDUFB8, KCNIP2, PSMB2, DLG4, TP53, L1CAM, PCLAF, AAAS, MRTO4, COL3A1, XRCC2, EVI5, IDI1, RBP1, SGMS1, ATP6V1H, SMC4, NEK2, ABI1, HDAC5, RAD54L, TLE3, CAPZB, ATRX, RICTOR, TMEM97, PES1, PLAT

Column: 41598_2020_77777_MOESM1_ESM.xlsx-Supplementary_Table_3-Unnamed_248
Caption: The 20**1**  Supplementary tables
Genes (43): PLAT, TSPO, B4GALT2, NEGR1, TYRO3, DOCK9, MDK, NFYC, DLG5, KCNIP2, BUB3, FGF13, CYCS, DBT, RICTOR, POLQ, DTNB, CDKAL1, CAPZB, F2RL1, PPP1R8, HR, RER1, NLGN2, L1CAM, ABCD3, PCLAF, FSTL1, GOT1, GCNT2, TP53, GABBR1, VASP, PTPN6, CCNB2, ELOA, CDCA2, POLR1D, TMEM97, ITPK1, XRCC2, SLC25A28, ATP6V0A1

Column: 41598_2020_77777_MOESM1_ESM.xlsx-Supplementary_Table_3-Unnamed_249
Caption: The 20**1**  Supplementary tables
Genes (28): RRM2, DST, MRTO4, RAD54L, IGFBP2, XRCC2, KCNIP2, CDCA2, PES1, GABBR1, CAPZB, RIPK2, KIF3C, HDAC1, UROS, PLAT, ITPK1, TMEM97, DBT, NDUFB8, TLE3, CCNE1, SRXN1, RICTOR, GNAI3, BUB3, TYMS, FGF13

Column: 41598_2020_77777_MOESM1_ESM.xlsx-Supplementary_Table_3-Unnamed_250
Caption: The 20**1**  Supplementary tables
Genes (33): ATP6V1E1, MDK, CYCS, PPP1R8, GCNT2, HS3ST1, DBT, ATP6V0A1, BUB3, CYBB, BCL2L2, CENPA, BCL10, HDAC1, ELOA, NCOA7, ITPK1, FSTL1, TMEM97, ABCD3, MRTO4, TYRO3, DOCK9, NDUFB8, DST, FGF13, UROS, TOP2A, PTTG1, DLG4, ABI1, TGFB1, SLC25A28

Column: 41598_2020_77777_MOESM1_ESM.xlsx-Supplementary_Table_3-Unnamed_251
Caption: The 20**1**  Supplementary tables
Genes (53): AKT2, HK2, PCLAF, CLP1, HDAC1, TUBGCP2, NFYC, MRTO4, GNAI3, SHC3, CYCS, CDCA2, ABI1, TMEM97, SRXN1, POLR1D, CDKAL1, SERTAD3, ABCD3, YWHAB, CHEK1, ATRX, AAAS, PPP1R8, HR, NDUFB8, GCNT2, DST, KIF3C, L1CAM, MTF2, BCL2L2, DLG5, SF3A3, PLAT, NEGR1, DLG4, WDR37, TLX1, NCOA7, GABBR1, ATP6V1H, RICTOR, ATP6V1E1, IDI1, PES1, NLGN2, DBT, KCNIP2, AKR1A1, DNAJC12, SLC25A28, SPRY4

Column: 41598_2020_77777_MOESM1_ESM.xlsx-Supplementary_Table_3-Unnamed_252
Caption: The 20**1**  Supplementary tables
Genes (28): MOV10, PES1, NDUFB8, VASP, HR, DTL, SCP2, CYCS, TP53, GOT1, GABBR1, RABEP1, ATP6V1H, PLAT, EZH1, ITPK1, DOP1A, TMEM97, KCNIP2, ATRX, DLG4, TLE3, SHC3, RICTOR, ABCD3, SLC25A28, POLQ, B4GALT2

Column: 41598_2020_77777_MOESM1_ESM.xlsx-Supplementary_Table_3-Unnamed_253
Caption: The 20**1**  Supplementary tables
Genes (28): HEY1, DST, NEGR1, DOCK9, ELOA, PCLAF, ABCD3, RAD54L, HYCC2, ITPK1, PPP1R8, ABI1, BUB3, HDAC1, BCL2L2, SF3A3, NCOA7, IGFBP2, L1CAM, NDUFB8, ARHGDIG, VASP, SHC3, GNAI3, RBL1, TP53, RER1, TUBGCP2

Column: 41598_2020_77777_MOESM1_ESM.xlsx-Supplementary_Table_3-Unnamed_254
Caption: The 20**1**  Supplementary tables
Genes (38): EZH1, UBE2I, PCNA, HDAC1, GNAI3, MOV10, EPB41, PES1, ATP6V1H, L1CAM, TLE3, ITPK1, PCLAF, CHEK1, ATRX, TLX1, CDKAL1, ABCD3, KCNIP2, VASP, DAP, SERTAD3, BMP2, FGF13, NUMA1, FSTL1, POLR1D, GOT1, BCL10, PSMB2, CAPZB, RIPK2, DBT, SLC25A28, B4GALT2, SRXN1, SF3A3, H2AX

Column: 41598_2020_77777_MOESM1_ESM.xlsx-Supplementary_Table_3-Unnamed_255
Caption: The 20**1**  Supplementary tables
Genes (43): TMEM97, POLQ, BCL10, CLP1, HK2, NCOA7, MAPK8IP2, AAAS, AURKA, TYRO3, B4GALT2, MOV10, MTF2, HDAC1, SMOC1, SF3A3, NEGR1, GOT1, LCAT, GNAI3, PPP1R8, PCNA, PCLAF, SLC25A28, RIPK2, DST, IGFBP2, ABI1, NLGN2, ID4, TYMS, RBL1, HS3ST1, MDK, BUB3, TGFB1, VASP, CYCS, SERTAD3, XRCC2, WASF2, BCL2L2, KIF1B

Column: 41598_2020_77777_MOESM1_ESM.xlsx-Supplementary_Table_3-Unnamed_256
Caption: The 20**1**  Supplementary tables
Genes (53): HK2, L1CAM, SPRY4, KCNIP2, TLE3, GABBR1, MDK, ABCD3, RBL1, TOP2A, DOCK9, HDAC5, TRIB1, AAAS, FSTL1, GCNT2, COL3A1, CDCA2, NLGN2, EPB41, HEY1, SMOC1, RAD54L, IGFBP2, POLQ, SRXN1, ID4, GOT1, TP53, AKT2, XRCC2, RIPK2, DLG5, TGFB1, CDKAL1, TYRO3, HMMR, ITPK1, TUBGCP2, CLP1, CYBB, ATRX, MRTO4, PLAT, LCAT, RBP1, SERBP1, HDAC1, PPP1R8, TUBB, MAPK9, ARHGDIG, SGMS1

Column: 41598_2020_77777_MOESM1_ESM.xlsx-Supplementary_Table_3-Unnamed_257
Caption: The 20**1**  Supplementary tables
Genes (28): VASP, DBT, DOCK9, IDI1, PCNA, PSMB2, WDR37, BIRC5, PPP1R8, RER1, ABI1, MAPK8IP2, NOTCH2, CCNB2, TSPO, SF3A3, ARHGDIG, GOT1, ELOA, XRCC2, FSTL1, IGFBP2, ITPK1, HDAC5, DOP1A, CDCA2, UROS, NCOA7

Column: 41598_2020_77777_MOESM1_ESM.xlsx-Supplementary_Table_3-Unnamed_258
Caption: The 20**1**  Supplementary tables
Genes (38): NCOA7, MAPK8IP2, CLP1, DNAJC12, YWHAB, BCL2L2, RIPK2, CHI3L1, ATP6V1E1, DBT, ABI1, DLG4, ATRX, NUMA1, B4GALT2, PPP1R8, POLR1D, RICTOR, HS3ST1, HDAC1, EVI5, PES1, FGF13, IGFBP2, SLC25A28, CDKAL1, PABPC4, MDH1, GNAI3, NCSTN, NOTCH2, SGMS1, GOT1, ATP6V1H, LCAT, TLE3, BCL10, ABCD3

Column: 41598_2020_77777_MOESM1_ESM.xlsx-Supplementary_Table_3-Unnamed_259
Caption: The 20**1**  Supplementary tables
Genes (43): E2F7, CDCA2, TP53, DLG4, SRXN1, TMEM97, AKR1A1, CAPZB, L1CAM, ELOA, RAD54L, IDI1, SERTAD3, BMP2, RICTOR, RER1, TLE3, MAPK9, HS3ST1, RABEP1, FSTL1, PES1, AAAS, ATP6V1H, ETHE1, NLGN2, VASP, SPRY4, B4GALT2, NCSTN, ATP6V1E1, GABBR1, NDUFB8, UROS, MDK, CYBB, YWHAB, UBE2I, ID4, DBT, PSMB2, RIPK2, SMOC1

Column: 41598_2020_77777_MOESM1_ESM.xlsx-Supplementary_Table_3-Unnamed_260
Caption: The 20**1**  Supplementary tables
Genes (53): DOCK9, NLGN2, SPRY4, HK2, KIF5C, PCLAF, ABCB9, BCL2L2, L1CAM, CAPZB, NDUFB8, PSMB2, MAPK8IP2, FSTL1, DTNB, ELOA, F2RL1, RIPK2, SHC3, WDR37, SMC4, CDKAL1, HKDC1, MRTO4, IGFBP2, IDI1, POLQ, GCNT2, TUBGCP2, KIF3C, MOV10, NFYC, EPB41, TP53, BUB3, SRXN1, XRCC2, NUMA1, FGF13, CXCR4, MTF2, PLK1, ABI1, EXO1, STEAP3, DLG4, RBP1, GNAI3, TYMS, TLX1, AAAS, RBL1, SF3A3

Column: 41598_2020_77777_MOESM1_ESM.xlsx-Supplementary_Table_3-Unnamed_261
Caption: The 20**1**  Supplementary tables
Genes (43): DBT, DST, CCNB2, RER1, IDI1, BUB3, UBE2I, PSMB2, MOV10, NFYC, SRXN1, STAM, VASP, ATP6V1E1, NEGR1, RICTOR, HKDC1, PLAT, XRCC2, GOT1, AAAS, ABCD3, F2RL1, HS3ST1, CDCA2, NOTCH2, RAD54L, ABCB9, POLQ, ETHE1, RIPK2, ELOA, ARHGDIG, HDAC5, CCR1, BMP2, SF3A3, SMOC1, E2F7, BCL2L2, PLK1, SERTAD3, NCOA7

Column: 41598_2020_77777_MOESM1_ESM.xlsx-Supplementary_Table_3-Unnamed_262
Caption: The 20**1**  Supplementary tables
Genes (38): TYMS, BCL2L2, CCNE1, HDAC1, DBT, MTF2, SHC3, RAD54L, COL3A1, GNAI3, WDR37, L1CAM, ATP6V1E1, STAM, PLAT, SF3A3, ARHGDIG, DST, CAPZB, TP53, AAAS, NUMA1, DLG4, RICTOR, ABCB9, TLX1, TMEM97, NEGR1, MOV10, IDI1, HMMR, GOT1, RRM2, CYCS, CDKAL1, MRTO4, POLR1D, EPB41

Column: 41598_2020_77777_MOESM1_ESM.xlsx-Supplementary_Table_3-Unnamed_263
Caption: The 20**1**  Supplementary tables
Genes (38): E2F7, FSTL1, B4GALT2, HMMR, CYCS, CDKAL1, SGMS1, MAPK9, RAD54L, HDAC1, SMC4, HR, EZH1, CAPZB, CCR1, GABBR1, MDK, LCAT, KCNIP2, ELOA, HDAC5, PCLAF, BUB3, RER1, DOCK9, GOT1, KIF18A, NEK2, TMEM97, POLQ, BCL2L2, CYBB, PPP1R8, RICTOR, GNAI3, CDCA2, GUCY1A1, NUMA1

Column: 41598_2020_77777_MOESM1_ESM.xlsx-Supplementary_Table_3-Unnamed_264
Caption: The 20**1**  Supplementary tables
Genes (28): FGF13, TUBGCP2, NDUFB8, ABCD3, PPP1R8, L1CAM, EPB41, MTF2, BCL2L2, AKR1A1, RER1, H2AX, TP53, ITPK1, CAPZB, POLR1D, RBP1, MOV10, MRTO4, DLG5, CYCS, AKT2, ATP6V1E1, TGFB1, FSTL1, NCSTN, NLGN2, TYRO3

Column: 41598_2020_77777_MOESM1_ESM.xlsx-Supplementary_Table_3-Unnamed_265
Caption: The 20**1**  Supplementary tables
Genes (43): MAPK8IP2, PLAT, VASP, GOT1, LCAT, ABI1, GNAI3, ATP6V1H, ATP6V0A1, TP53, TYMS, HS3ST1, DBT, NDUFB8, AKR1A1, TUBB, AAAS, NOTCH2, HK2, RBL1, RICTOR, F2RL1, TSPO, ATRX, B4GALT2, GABBR1, NLGN2, RAD54L, RIPK2, CCR1, TGFB1, PES1, YWHAB, SMOC1, CHI3L1, DLG5, HR, MAPK9, FSTL1, AURKA, BCL2L2, SGMS1, HDAC5

Column: 41598_2020_77777_MOESM1_ESM.xlsx-Supplementary_Table_3-Unnamed_266
Caption: The 20**1**  Supplementary tables
Genes (33): CLP1, RIPK2, KCNIP2, BCL10, DLG5, RBL1, SMOC1, ID4, HDAC5, CYCS, YWHAB, GNAI3, FGF13, CHI3L1, RICTOR, NOTCH2, GOT1, TUBGCP2, RAD54L, IGFBP2, SF3A3, ABI1, ELOA, ATRX, B4GALT2, CDKAL1, HS3ST1, BCL2L2, PLK1, STAM, SGMS1, HKDC1, BUB3

Column: 41598_2020_77777_MOESM1_ESM.xlsx-Supplementary_Table_3-Unnamed_267
Caption: The 20**1**  Supplementary tables
Genes (28): SERTAD3, DOCK9, BUB3, PLAT, SRXN1, L1CAM, MRTO4, NCOA7, ELOA, HDAC1, GABBR1, CDKAL1, RAD54L, PCLAF, NEGR1, NUMA1, AAAS, CDCA2, TMEM97, TGFB1, KCNIP2, LCAT, ABCB9, SMOC1, GCNT2, TUBGCP2, SF3A3, CCR1

Column: 41598_2020_77777_MOESM1_ESM.xlsx-Supplementary_Table_3-Unnamed_268
Caption: The 20**1**  Supplementary tables
Genes (33): BCL2L2, CDCA2, BUB3, HS3ST1, PPP1R8, ABCD3, PLK1, DLG4, HKDC1, MRTO4, ATRX, ITPK1, PSENEN, HR, RAD54L, DBT, NOTCH2, VASP, UROS, ATP6V1H, RBL1, BMP2, CCNE1, GOT1, GCNT2, POLQ, DLG5, ELOA, DTL, RICTOR, IDI1, CCNB2, TMEM97

Column: 41598_2020_77777_MOESM1_ESM.xlsx-Supplementary_Table_3-Unnamed_269
Caption: The 20**1**  Supplementary tables
Genes (33): NEGR1, ABI1, PTPN6, CDCA2, TMEM97, TUBB, ELOA, CLP1, PSMB2, YWHAB, SRXN1, IGFBP2, WDR37, RBL1, NLGN2, AAAS, PLAT, NUMA1, PPP1R8, IDI1, GOT1, VASP, SERTAD3, ABCB9, LCAT, EPB41, F2RL1, GABBR1, NOTCH2, BCL10, BCL2L2, DOCK9, TGFB1

Column: 41598_2020_77777_MOESM1_ESM.xlsx-Supplementary_Table_3-Unnamed_270
Caption: The 20**1**  Supplementary tables
Genes (33): CYBB, CDCA2, SCP2, PPP1R8, BUB3, IGFBP2, CHI3L1, ID4, GOT1, B4GALT2, CCR1, WDR37, SGMS1, NCOA7, TGFB1, NLGN2, KCNIP2, DTL, MDK, SMOC1, SERTAD3, CYCS, ATRX, HK2, MRTO4, DTNB, PLK1, VASP, TUBGCP2, DLG5, BCL2L2, HYCC2, PLAT

Column: 41598_2020_77777_MOESM1_ESM.xlsx-Supplementary_Table_3-Unnamed_271
Caption: The 20**1**  Supplementary tables
Genes (28): TYMS, TMEM97, ABCD3, PES1, SRXN1, DOCK9, KCNIP2, HDAC1, ATP6V0A1, GOT1, SLC25A28, NFYC, CCR1, RIPK2, BCL2L2, ABI1, CAPZB, RABEP1, ATRX, ITPK1, DBT, AAAS, SGMS1, CDCA2, FGF13, SNAP91, RAD54L, ATP6V1H

Column: 41598_2020_77777_MOESM1_ESM.xlsx-Supplementary_Table_3-Unnamed_272
Caption: The 20**1**  Supplementary tables
Genes (58): SGMS1, POLQ, RAD54L, RBL1, TP53, EPB41, AAAS, COL3A1, DLG4, CDCA2, SLC25A28, CYCS, KIF1B, CXCR4, H2AX, BUB3, GNAI3, CHI3L1, STAM, IGFBP2, MTF2, NEGR1, HDAC5, NUMA1, F2RL1, DTNB, CCNB2, ATRX, HKDC1, PSENEN, UBE2I, XRCC2, NCOA7, HDAC1, EZH1, DOCK9, GOT1, RIPK2, TMEM97, SERBP1, TSPO, TYRO3, GUCY1A1, HK2, ID4, ABCD3, KIF3C, NLGN2, L1CAM, SERTAD3, E2F7, LCAT, WASF2, PLAT, CCR1, SF3A3, NDUFB8, SHC3

Column: 41598_2020_77777_MOESM1_ESM.xlsx-Supplementary_Table_3-Unnamed_273
Caption: The 20**1**  Supplementary tables
Genes (43): DLG5, ELOA, TMEM97, BUB3, MRTO4, CCR1, TGFB1, ABI1, NLGN2, F2RL1, HKDC1, SDC1, RRM2, ATP6V1E1, HEY1, PEF1, L1CAM, POLR1D, SHC3, SPRY4, AAAS, NDUFB8, BCL10, FGF13, GABBR1, TSPO, OAT, MOV10, TYRO3, SRXN1, DOCK9, DTNB, RABEP1, IGFBP2, ITPK1, RER1, STAM, CYCS, RBP1, TYMS, HK2, E2F7, PSMB2

Column: 41598_2020_77777_MOESM1_ESM.xlsx-Supplementary_Table_3-Unnamed_274
Caption: The 20**1**  Supplementary tables
Genes (28): DLG5, NUMA1, ATRX, GOT1, E2F7, RAD54L, EVI5, SLC25A28, NOTCH2, ATP6V1E1, CCR1, SGMS1, PCNA, EZH1, MRTO4, ELOA, MAPK8IP2, PTTG1, RBL1, PSMB2, ID4, TYMS, VASP, KCNIP2, HYCC2, PCLAF, SDC1, NEGR1

Column: 41598_2020_77777_MOESM1_ESM.xlsx-Supplementary_Table_3-Unnamed_275
Caption: The 20**1**  Supplementary tables
Genes (33): KIF5C, ARHGDIG, TMEM97, MOV10, GOT1, ABI1, B4GALT2, KCNIP2, NLGN2, YWHAB, UROS, HDAC1, TUBB, DTL, SF3A3, TGFB1, GABBR1, HR, SMOC1, EPB41, DLG5, IGFBP2, RIT1, AAAS, TP53, DLG4, RAD54L, EZH1, TLE3, PLAT, RABEP1, PES1, CDCA2

Column: 41598_2020_77777_MOESM1_ESM.xlsx-Supplementary_Table_3-Unnamed_276
Caption: The 20**1**  Supplementary tables
Genes (38): AKR1A1, TYMS, FGF13, B4GALT2, IGFBP2, NOTCH2, NCOA7, DTL, NLGN2, PLK1, BUB3, HDAC5, ATRX, RAD54L, UBE2I, GNAI3, DST, DLG5, PES1, H2AX, TLE3, PLAT, LCAT, CYCS, PCNA, TP53, HR, VASP, EZH1, ID4, PSENEN, DLG4, HKDC1, POLQ, RIT1, RRM2, ITPK1, SMOC1

Column: 41598_2020_77777_MOESM1_ESM.xlsx-Supplementary_Table_3-Unnamed_277
Caption: The 20**1**  Supplementary tables
Genes (43): RIPK2, TLE3, SLC25A28, MOV10, DLG5, ARHGDIG, DOCK9, MTF2, MAPK8IP2, ID4, SNAP91, CDCA2, ATP6V1H, TMEM97, MDH1, HDAC5, UBE2I, HS3ST1, EZH1, E2F7, ATP6V1E1, MRTO4, CCR1, L1CAM, YWHAB, GNAI3, NUMA1, PLAT, RBL1, NDUFB8, PABPC4, EVI5, IGFBP2, LCAT, B4GALT2, KCNIP2, SGMS1, BMP2, CDC20, ELOA, HR, GCNT2, PCLAF

Column: 41598_2020_77777_MOESM1_ESM.xlsx-Supplementary_Table_3-Unnamed_278
Caption: The 20**1**  Supplementary tables
Genes (48): TMEM97, B4GALT2, TGFB1, L1CAM, NLGN2, PTTG1, NEGR1, CDC6, BUB3, HKDC1, DLG5, POSTN, RIPK2, ELOA, ABCB9, PSMB2, GABBR1, FGF13, WASF2, GOT1, NUMA1, TP53, STAM, PLAT, LCAT, POLR1D, TUBGCP2, IDI1, HS3ST1, EZH1, ARHGDIG, TLE3, CDKAL1, TSPO, SHC3, IGFBP2, ABCD3, KCNIP2, HDAC1, CYBB, XRCC2, ABI1, WDR37, DTL, RBP1, DLG4, GNAI3, UBE2I

Column: 41598_2020_77777_MOESM1_ESM.xlsx-Supplementary_Table_3-Unnamed_279
Caption: The 20**1**  Supplementary tables
Genes (58): SERTAD3, STAM, TGFB1, PSMB2, ATRX, DOP1A, PES1, GNAI3, TUBGCP2, CDCA2, SPRY4, ATP6V1H, ITPK1, DLG4, HKDC1, L1CAM, HDAC5, YWHAB, DOCK9, GABBR1, CDC6, HMMR, PLK1, PSENEN, ABCB9, AKT2, AURKB, KIF5C, BCL2L2, ATP6V0A1, XRCC2, WDR37, MOV10, ABCD3, PPP1R8, POLQ, SGMS1, ID4, MDK, DLG5, AAAS, NFYC, RIT1, TRIB1, NUMA1, HS3ST1, RIPK2, DTL, UBE2I, POSTN, CHEK1, EPB41, ARHGDIG, ATP6V1E1, RBL1, CYBB, HK2, GCNT2

Column: 41598_2020_77777_MOESM1_ESM.xlsx-Supplementary_Table_3-Unnamed_280
Caption: The 20**1**  Supplementary tables
Genes (48): POSTN, DLG4, PEF1, PES1, CCR1, PPP1R8, DOCK9, RIPK2, MDK, TUBGCP2, GOT1, TP53, BCL10, GABBR1, F2RL1, TSPO, SHC3, PSENEN, PLAT, NFYC, NDUFB8, PCLAF, IGFBP2, ATP6V1H, EVI5, HDAC1, EPB41, DST, SNAP91, TYMS, YWHAB, HKDC1, GNAI3, NLGN2, ETHE1, RAD54L, ABCB9, POLR1D, HS3ST1, STAM, HK2, UBE2I, AKT2, ATRX, CLP1, SGMS1, BUB3, SERTAD3

Column: 41598_2020_77777_MOESM1_ESM.xlsx-Supplementary_Table_3-Unnamed_281
Caption: The 20**1**  Supplementary tables
Genes (28): BUB3, L1CAM, B4GALT2, SMOC1, CDCA2, PCLAF, CLP1, KIF5C, SHC3, NEGR1, GOT1, CAPZB, MRTO4, SLC25A28, HDAC1, HDAC5, GNAI3, TMEM97, ATP6V1E1, ITPK1, SRXN1, CYCS, TYMS, KCNIP2, YWHAB, IGFBP2, RICTOR, VASP

Column: 41598_2020_77777_MOESM1_ESM.xlsx-Supplementary_Table_3-Unnamed_282
Caption: The 20**1**  Supplementary tables
Genes (28): KIF5C, ATRX, UROS, CCNB2, L1CAM, SHC3, NDUFB8, SERTAD3, CAPZB, DST, B4GALT2, AURKA, HEY1, DLG4, ID4, PPP1R8, TUBGCP2, ETHE1, EPB41, SLC25A28, TYMS, GNAI3, RIT1, POLQ, ITPK1, ABCD3, ARHGDIG, IGFBP2

Column: 41598_2020_77777_MOESM1_ESM.xlsx-Supplementary_Table_3-Unnamed_283
Caption: The 20**1**  Supplementary tables
Genes (38): RBL1, TGFB1, B4GALT2, NUMA1, ABCD3, NCOA7, BCL10, BMP2, IGFBP2, EPB41, GABBR1, AAAS, YWHAB, RAD54L, UBE2I, TP53, FGF13, F2RL1, ABI1, AURKB, LCAT, SERTAD3, DOCK9, PPP1R8, ATRX, MTF2, ATP6V1E1, SF3A3, COL3A1, FSTL1, HK2, MDH1, HR, CYBB, STAM, NLGN2, ID4, GNAI3

Column: 41598_2020_77777_MOESM1_ESM.xlsx-Supplementary_Table_3-Unnamed_284
Caption: The 20**1**  Supplementary tables
Genes (33): HKDC1, F2RL1, CHI3L1, GABBR1, BCL2L2, DNAJC12, HYCC2, GOT1, IDI1, POLQ, CDKAL1, TMEM97, TLE3, VASP, DLG5, CCR1, SF3A3, PES1, SERTAD3, KCNIP2, SHC3, PCLAF, DLG4, DOCK9, FSTL1, ABCD3, CAPZB, ATRX, NUMA1, CHEK1, IGFBP2, AKR1A1, KIF5C

Column: 41598_2020_77777_MOESM1_ESM.xlsx-Supplementary_Table_3-Unnamed_285
Caption: The 20**1**  Supplementary tables
Genes (48): GABBR1, CDCA2, DOP1A, HMMR, RIT1, L1CAM, MAPK8IP2, MTF2, NLGN2, ABI1, TUBGCP2, GNAI3, RAD54L, LCAT, MRTO4, POLQ, CLP1, SERBP1, GCNT2, DST, SLC25A28, KCNIP2, ATP6V1E1, WDR37, SERTAD3, ABCB9, ID4, CDKAL1, BUB3, H2AX, RIPK2, ELOA, TYMS, YWHAB, PLAT, NDUFB8, HR, SMOC1, CYBB, HDAC1, DOCK9, NCOA7, ABCD3, CAPZB, PPP1R8, ARHGDIG, TOP2A, PCNA

Column: 41598_2020_77777_MOESM1_ESM.xlsx-Supplementary_Table_3-Unnamed_286
Caption: The 20**1**  Supplementary tables
Genes (53): PSMB2, KIF3C, CHEK1, CYCS, DTL, HK2, COL3A1, SMC4, TP53, NOTCH2, POLQ, SRXN1, CDCA2, OAT, EZH1, HR, RER1, DTNB, SGMS1, DLG5, SERTAD3, AAAS, PTPN6, PEF1, HMMR, BIRC5, CDKAL1, LCAT, CHI3L1, TSPO, MAPK9, DLG4, SCP2, GNAI3, NUMA1, RAD54L, SMOC1, NLGN2, ATRX, ABCB9, BCL2L2, L1CAM, PSENEN, WDR37, TGFB1, B4GALT2, NCOA7, AURKA, DBT, ID4, ABI1, STEAP3, STAM
